Paper: PMC8445368
Gene lists read by software from the paper's tables and supplementary files (Rummagene). Names were converted to human gene symbols, whatever the organism studied; row order is not kept.

Column: zcab036.pdf-1-Enzymes
Genes (11): ADAR, ALKBH3, ALKBH5, DKC1, FTO, IGF2BP2, METTL14, METTL3, METTL5, YTHDF2, YTHDF3
